Gene lists read by software from the paper's tables and supplementary files (Rummagene). Names were converted to human gene symbols, whatever the organism studied; row order is not kept.

Genes (5): IL1B CASP3 AKT1 IL6 MAPK8
Column: medi-103-e38085.nxml-Table_2-Target

Paper: PMC11081559
